Source: Rummagene, which extracts columns of genes from supplementary tables. Genes are given as human symbols even where the study used another organism, and not in the table's order.

Genes (191): ABCA9 ABTB3 ACAD11 ADAM32 ADAMTSL3 ADARB2 ADGRA1 ALX4 ANGPT1 ANKRD6 ANXA4 ARHGAP10 ARHGAP15 ARHGAP18 ARHGAP22 ARHGEF10 ATP10A BCAT1 BCL2 BFSP2 BICC1 BRD4 C4orf50 CAMTA1 CAPZB CARS2 CCDC88C CCDC91 CDH4 CDKAL1 CDON CGNL1 CHD9 CKAP4 COL1A1 COL1A2 COL4A1 COL5A1 CREB3L2 CREB5 CRYL1 CSRNP3 CTHRC1 DAB2 DCLK1 DIP2C DNAH11 DNAH2 DNER DPF3 DPT DUSP1 DYNC1H1 EBF2 EEF1AKMT1 EEF2K ELMO1 ENPP6 EOGT EPGN EPHB1 ERGIC1 ETV5 FAM20A FARP1 FAT1 FBXL7 FMN1 FMNL2 FOXP1 FRMD4B FRMD6 GALNT15 GALNTL6 GASK1A GCFC2 GIMAP5 GLI3 GMDS GMEB2 GPATCH8 GYG1 HDAC4 HECW1 HS3ST1 HS3ST3A1 HS3ST3B1 HTRA1 IGF1R IGFBP7 IL17RD INSL5 IQGAP1 IRX5 ITGA11 ITGAE JAKMIP2 KDR KIAA1328 KIF24 KIF6 KNDC1 KY LAMA1 LANCL2 LMX1B LOX LOXL2 LPCAT1 LPCAT2 LRMDA LRRFIP1 LY6G5C MAP3K5 MMP7 MND1 MRPS15 MTCL3 MTHFD1L MYH15 MYT1L N4BP1 NEDD9 NFIX NNMT NRP1 NUMA1 NXN OOSP2 P4HA3 PARP4 PLEKHF1 PLEKHH2 POLQ POU2AF2 PPFIBP2 PROCA1 PROSER2 PTGIS PTPRG PXDC1 PXDN PXK QTGAL RAB19 RAD51B RIN3 RNF150 RPA3 SBF2 SDC4 SDK2 SERPINA5 SESTD1 SFSWAP SFT2D2 SGMS1 SH3RF3 SIX2 SLC35F2 SLC35F3 SLC41A3 SLPI SNX29 SORL1 SPARC SPATS1 SPSB1 SSH2 STX12 TAF5L TBCD TENM4 THBS1 THBS2 TIAM2 TMEFF1 TMEM132E TNFRSF9 TNXB TPRG1 TRIO TRIP4 TRRAP UST WDFY2 WIPF1 WIZ YPEL2 ZHX2 ZNF423
Column: 41598_2017_12084_MOESM2_ESM.xlsx-Scl_vs_IriCho_n_679-UCSC_REFGENE_NAME
Caption: the CpG methylation profiles in the principal tissues of the human eye (n = **1**)  Supplementary Dataset 1

Genes (9): APCDD1 ARHGEF17 AXIN2 CUEDC1 DIP2C GNG13 NR2E1 TNK1 ZC3H3
Column: 41598_2017_12084_MOESM2_ESM.xlsx-Iri_vs_Cho_n_25-UCSC_REFGENE_NAME
Caption: the CpG methylation profiles in the principal tissues of the human eye (n = **1**)  Supplementary Dataset 1

Genes (84): ACSS1 ADAMTS10 ANPEP ARHGEF17 ASH1L ATP4B ATP8A2 C1orf162 CABP7 CAVIN3 CBFA2T3 CCN2 CD93 CHST11 CLEC11A CLYBL COL4A1 CSMD1 DENND3 DLGAP2 DOCK4 DRAXIN EHD2 EIF4G3 ERGIC1 ETS1 ETV6 F2 FERMT1 FHAD1 FOXK1 GIMAP8 GMDS GNA12 GNB3 GNB4 GNG7 GRK7 HCAR1 HES5 ID3 IDO1 INAVA KCNJ5 KCNN1 KIF19 KLHL26 LMF1 LRMDA MAML3 MAN2B1 MCM3AP NFAM1 NHLRC4 NR2E1 PFKFB3 PGGHG PIP5K1C PITX1 PRSS55 RASA3 RAX RGS14 RUBCNL SAMD14 SCUBE1 SH3PXD2B SIX2 SLC9A9 SRGN SSUH2 SYNJ2 TAMALIN TBC1D22A TEX26 TEX29 TNK1 TRANK1 TRIP10 TSPAN32 WNT3 YWHAG ZC3H12D ZNF710
Column: 41598_2017_12084_MOESM2_ESM.xlsx-PVR_vs_FVM_n_293-UCSC_REFGENE_NAME
Caption: the CpG methylation profiles in the principal tissues of the human eye (n = **1**)  Supplementary Dataset 1

Genes (481): AACS ACACB ACP7 ACSL1 ACTC1 ACTR6 ADARB2 ADCK5 ADCY1 ADCY9 ADGRB1 ADH1B ADORA3 ADSS2 AHCYL1 AHR ALDH1A3 ALPK3 ALPL ALX1 ALX3 ANGPT1 ANKH ANKRD23 ANXA5 AOPEP ARFGEF1 ARHGDIA ARHGEF26 ARID3A ARMH4 ASB2 ASB8 ASCL1 ASCL2 ATAT1 ATOH8 ATP10A ATP9B B4GALNT3 BAIAP2L1 BAP1 BCL2 BNC2 BRI3BP BRSK2 BTBD2 C1QL1 C1orf21 C2CD4A C2CD4B C8orf48 CA14 CAMK2N1 CAMSAP1 CAPZB CCDC85C CD9 CDC42BPB CDH4 CDK5R1 CDYL CEP192 CFAP45 CFTR CHD1L CHD5 CHRM3 CHST11 CHSY1 CLEC2L CLSPN CLYBL CMAS CNIH3 CNN3 CNPY4 CNTNAP2 COG7 COL14A1 COL19A1 COL21A1 COL24A1 COL26A1 COL4A2 CPA2 CPEB3 CPM CPNE4 CPQ CRAMP1 CSNK1G1 CTSS CYB5R2 DBNDD1 DDAH2 DDIT4L DDX21 DDX51 DEAF1 DGCR6 DGKE DHRS3 DIP2C DKK4 DLC1 DMC1 DMRT3 DNAAF5 DNMBP DPP4 DSG2 DYNC1H1 EBF1 EFNA5 EFNB2 EIF5B EIPR1 EN2 ERICH1 ESRRG ETS1 EXOC2 EXOC3 F13A1 FAIM2 FAM162B FAM171A1 FAM181B FAM53B FBN1 FBRSL1 FCRLA FGF2 FIGNL2 FOXF2 FOXK1 FRZB FZD4 GAL3ST4 GALNT2 GDF15 GJA3 GJB2 GJD4 GMDS GNA11 GNG2 GOLGA3 GPAT4 GPD1L GPR161 GPR45 GPRC5B GPRIN3 GREM1 GRIN2C GRTP1 GSC GSTM5 GTF2H5 GUCY2D HAAO HAPLN1 HAUS6 HCK HDAC4 HECA HECW2 HERC2 HERC5 HHEX HLA-G HLF HLX HOXD1 HOXD3 HOXD4 HSPB2 IGF1R IGF2BP3 IGSF21 INHBB INO80D INPP5A IQCK IRF4 IRS2 IRX1 ITFG2 ITGB3 ITLN2 ITPR2 JAG1 JARID2 JPH3 KCNJ8 KIAA1958 KIF3A KIFC2 KRI1 KRT27 KRT3 KRT6B KRTAP2-2 KRTAP9-2 LBX2 LCE2A LDLR LDLRAD2 LHFPL2 LHX2 LIG1 LIMD1 LINGO1 LMF1 LNP1 LONP2 LONRF2 LRBA LRP5 LRRC14B LRRN4CL LSM3 LVRN LYSMD3 LZTS1 MACF1 MAML2 MAML3 MAN2B2 MAP3K13 MAPK15 MBD3 MCOLN2 MCUB MDN1 MEGF6 MEIS1 METRN MINAR1 MLANA MOGAT3 MORN1 MPPED1 MRC2 MRPL44 MTG2 MTHFD1L MYC MYH1 MYH10 MYO10 MYO1D MYO1G MYOM2 N4BP1 NAALAD2 NCOA5 NHERF1 NINJ1 NIT2 NKAIN3 NKAPL NKTR NKX1-2 NLRC3 NLRP8 NMNAT2 NMU NOSTRIN NPVF NPY1R NR2E1 NSMCE2 NUDT3 NXN OCA2 ODC1 OLFM3 ONECUT1 OR10G8 OR52H1 OR6B1 OR7G1 OSR1 OTOP3 OTUD7B PACSIN1 PADI2 PAK2 PCDH7 PDZD2 PEAR1 PHACTR1 PITPNA PITX3 PLD6 PLEK2 PLEKHA7 PLEKHG4B PLEKHH1 PLXNA2 PLXNC1 PNMA2 PODXL2 PPFIBP2 PPM1H PPM1L PPP1R12C PPP2R1B PPTC7 PREP PRIMA1 PROCA1 PRRT1 PRTFDC1 PTPRE PTPRG PXDN PXT1 QSOX2 R3HCC1L RAB11FIP4 RAB17 RAB19 RAB27A RAB32 RALA RASA3 RBKS RBM11 RBM20 RCN1 REP15 RFTN1 RGS10 RGS20 RGS6 RHOU RIMBP2 RIN2 RNF144A RPH3AL RPS6KA5 RTN4RL1 RTTN RXRB S100A5 S100A8 SAAL1 SACK1B SAMTOR SASH1 SBNO2 SCD SCIN SDCCAG8 SDR42E1 SEMA6A SERPINA12 SETBP1 SFRP5 SFSWAP SH2D4A SH3BP4 SH3RF3 SHANK2 SHANK3 SHC2 SHC3 SIAH3 SIGLEC14 SIK3 SIX3 SIX4 SLC12A2 SLC14A2 SLC16A9 SLC22A8 SLC23A2 SLC2A2 SLC35E2B SLC35F4 SLC37A1 SLC38A2 SLC49A3 SLC7A5 SLC9A3 SMAP2 SNTG2 SNX25 SNX29 SNX8 SOCS6 SOD3 SOS1 SPACA6 SPATA18 SPOCK1 SPTSSB SQLE SSU72 ST6GALNAC6 STAM STAT5A STK10 STK39 STMN2 STX7 SYT16 TAF3 TAT TBC1D16 TBCD TBR1 TBXT TCF7L1 TCFL5 TECPR2 TESK2 TET1 TEX26 TFAP2A TFAP2C TFAP2E TGDS THBS4 THNSL2 TIGD3 TIMP2 TLR6 TMEM132C TMEM190 TMEM208 TMEM215 TMEM266 TMEM273 TMEM37 TMPRSS13 TNS3 TOLLIP TOP1MT TOX TRABD2A TRAM2 TRAPPC12 TRIM59 TRIM71 TRIP12 TRPM8 TRPS1 TSPAN5 TTC12 TTC19 TTC29 TTLL8 TVP23B TYK2 UBE2R2 UBLCP1 UNC50 USP50 VAC14 VPS26C WDR45B WFDC9 WIPF3 ZBTB18 ZC3H11A ZCCHC14 ZFP64 ZFTA ZFYVE28 ZKSCAN1 ZNF232 ZNF233 ZNF394 ZNF467 ZNF609 ZSCAN22
Column: 41598_2017_12084_MOESM2_ESM.xlsx-UM-CpGs_n_1841-UCSC_REFGENE_NAME_x
Caption: the CpG methylation profiles in the principal tissues of the human eye (n = **1**)  Supplementary Dataset 1

Genes (174): ACBD6 ACER1 ACSM1 ACSM5 AHRR ALG1 ANO9 ARHGAP22 ARID5B ASXL2 C9orf152 CACNA2D4 CCL1 CCL2 CCNY CDH13 CEACAM7 CERS3 CHST11 CHST15 CLDN1 CLMP CNNM4 COL24A1 COMTD1 CST1 CST8 CTSO CXXC5 CYP4F8 DEFB134 DLGAP2 DLK1 DNAH11 DNAJC4 DRC11 DTX4 EEIG1 ENTREP2 ERCC5 ERO1B ETS1 FAM110B FAR1 FBRSL1 FFAR4 FHAD1 FHIP1A FYB2 GALNT18 GFOD1 GNG2 GOLGA4 GOLIM4 GTSF1 H1-7 HLA-B HLA-DRA HNRNPA0 HOXA2 HYLS1 IDE IDO2 IGFL3 IGSF9B IRF8 ITGA2B ITGA9 ITIH2 JAKMIP3 KCNE2 KCNK9 KCNS2 KCNT1 KPNB1 KRT20 KRT31 KRT5 LMNB1 LTV1 MAS1 MED4 MEX3B MPPED2 MRFAP1L1 MTNR1B MUC21 MYT1L NDFIP1 NDUFA5 NFIC NOTCH1 NOTCH2 NPAS2 NPY1R NUDT18 NUDT19 OR2T5 OR51B5 OR51I2 OR52A1 OR52D1 OR52H1 OR52L1 OR8S1 OSBPL10 PAPPA PBK PGM2L1 POLR2C POU2F3 PPIF PPP1R26 PRDM12 PROX1 PSG9 PTN RABGAP1L RASD2 RAVER1 RBM14 RHOV RNF220 RNPC3 RPE65 RPP40 RTL1 RTP1 SHANK2 SHH SLAMF1 SLC22A9 SLC24A3 SLFN12L SNCAIP SOBP SPTLC3 SRPRB SRSF4 ST3GAL5 STX5 SVEP1 SYNJ2 TENM4 TFF2 TGM3 TGM6 THBS2 TMCC3 TMEM132D TNFRSF1A TPRKB TRIM22 TRPV6 TTLL8 UBQLN3 UBQLNL UQCR11 USP22 VAT1L VGF VWF WDFY4 WSCD2 ZCCHC3 ZFAND3 ZFP2 ZNF212 ZNF229 ZNF296 ZNF410 ZNF544 ZNF747 ZSWIM5
Column: 41598_2017_12084_MOESM2_ESM.xlsx-RB-CpGs_n_554-UCSC_RefGene_Name
Caption: the CpG methylation profiles in the principal tissues of the human eye (n = **1**)  Supplementary Dataset 1

Genes (300): AAR2 AATF ABCC2 ACE ACTA1 ADCY3 ADCY4 ADGB ADRB2 AGBL4 AHRR AKR1B1 ALDH1A3 ALK ALLC ANGEL2 ANK1 ARHGAP31 ARHGEF10L ARPP21 ATM ATOH8 ATP6V0D2 ATP6V1E2 BFSP2 BRI3BP BRINP3 BST1 BSX C7orf33 C8orf76 CABCOCO1 CABIN1 CABP7 CACNG4 CAMK2N1 CAMSAP1 CAMTA1 CCDC47 CCDC88B CD302 CD9 CDH17 CDH4 CDIN1 CDKN1B CFAP410 CFAP73 CHMP4A CHSY1 CHTOP CIB4 CKAP4 CLEC4G COL18A1 COX10 COXFA4L2 CPLX1 CPLX2 CRABP2 CRYM CSPG4 CTC1 CYP1A1 DARS2 DCD DCTPP1 DENND3 DENND5A DHX58 DIP2C DLX5 DNAH3 DNAH6 DOCK10 DPF3 DPM2 DSCAML1 DTX1 DUSP1 E2F1 EBF3 EDDM3A EN2 ENTPD3 EPHB6 ERI3 EVC EXOC3L2 FAAH FBXL7 FBXO2 FCRLB FGF18 FGF19 FOXJ1 FOXJ3 FOXK1 FRZB FSCN1 GALNT18 GALNT8 GATA5 GCM2 GFPT2 GJC2 GLMP GNB1 GPR137B GPR68 GPRC5A GRB14 GRK1 GRM4 GUCA1A H3C10 H4C6 HAND2 HAPSTR1 HBQ1 HOXC12 HOXC8 HRK HS3ST4 HSPA12A HSPB1 HTR1D HTRA1 ID3 IER3 IFFO2 IFIT1B IGDCC4 IGFBPL1 INHBB INPP5A INSYN1 IPPK IRF2 ITPKB ITPR3 JAK3 JPH3 KIFC1 KLF13 KLHL29 KRT33A LDB1 LDLR LGALS3 LHX3 LHX4 LHX5 LMTK3 LMX1A LOX LOXL2 LOXL3 LPCAT1 LRATD2 LRP5 MAN1C1 MARCHF10 MARCKSL1 MAST3 MCM6 MCPH1 MEOX2 MERTK MRAP2 MT1M MTCL2 MUC5B MYADM MYO15A MYO5C NEFH NELFA NHSL3 NLRP14 NODAL NOTO NPTX1 NR5A1 NRN1 NRN1L NTF3 NUP210 NXNL1 ONECUT1 OPCML OR10J1 OR56A5 OR6B3 ORAI3 OVOL1 PACSIN2 PCSK2 PFKFB3 PGBDF PHACTR1 PITX1 PKDCC PKNOX2 PLEKHO1 PLK1 PLOD1 PNOC POLR2E PPM1J PPTC7 PRKCZ PRPH2 PRR16 PRRT1 PRSS54 PTH1R QSOX2 RAC2 RADIL RBFOX3 RBM12B RBM4 RDH16 RGS22 ROR2 RPP25 RPS6KA2 RSPH9 S100A2 SCD SCGB3A1 SCN4A SELENOV SEMA6C SEPTIN9 SERP2 SH3RF3 SKOR1 SLC17A7 SLC19A3 SLC22A8 SLC2A2 SLC30A1 SLC38A2 SLC5A1 SLC6A5 SLIT3 SNX25 SORBS2 SORBS3 SORCS2 SPATS1 SPEG SPOCK1 SSH2 SUSD1 SYNDIG1 SYNGR2 TANGO6 TBXT TESK2 TFAP2B TFAP2D TIAM1 TMEM132C TMEM132E TNFRSF21 TNXB TRABD TRAF4 TRIM2 TRPM5 TSPAN18 TTC39C TXNRD2 TYRO3 UBE2F UCK2 UNC5A VANGL2 VAX1 VPS53 VSIG2 WDR18 WEE1 WFIKKN2 WNK2 WNK4 WNT4 XKR6 XKR7 ZBTB9 ZC3HAV1L ZFP36L2 ZIC2 ZMIZ1 ZNF267 ZNF608 ZNRF3
Column: 41598_2017_12084_MOESM2_ESM.xlsx-tumor_RB_vs_blood_RB_n_939-UCSC_REFGENE_NAME
Caption: the CpG methylation profiles in the principal tissues of the human eye (n = **1**)  Supplementary Dataset 1

Paper: PMC5603607
